Paper: PMC11023554
Source: Rummagene, which extracts columns of genes from supplementary tables. Genes are given as human symbols even where the study used another organism, and not in the table's order.

Column: sciadv.adi8419.nxml-Table_1-Gene
Genes (11): GLP1R, GRB14, SINHCAF, BMP8A, NKX6-1, CCDC80, ZNF365, ADAMTS7, UBE2E2, VANGL2, ITGA6
